Source: Rummagene, which extracts columns of genes from supplementary tables. Genes are given as human symbols even where the study used another organism, and not in the table's order.

Genes (8): CCR7, MMP9, IL7R, GAPDH, WARS1, GZMH, P2RY6, PIP4K2A
Column: main.nxml-Table_1-Gene

Paper: PMC10963654
